Source: Rummagene, which extracts columns of genes from supplementary tables. Genes are given as human symbols even where the study used another organism, and not in the table's order.

Genes (28): ACSL1 ARB2A ARFRP1 C19orf25 CDC73 CDKAL1 CDS2 COMMD10 DCBLD2 ELP2 EXOSC6 GNPTAB LDLR LUC7L3 MAN1B1 MAP2K1 MCMBP NFAT5 NMT2 NOC4L PANK2 SEC23IP SMAD3 SND1 SPAG9 TCF7L2 YDJC YWHAG
Column: media-7.xlsx-Sheet1-Gene_name_1
Caption: and the leukemia cell line K562 (Fig. 3b, Supplementary Fig. S4, Supplementary Tables S5, **S6**)

Genes (18): AP3S1 ARID1A CACNA1G CLK4 CYB5B DAZAP1 GAPVD1 ITGAE MAVS MBTD1 MMP17 PRNP PSMD3 SLC39A11 SLF2 SMARCA4 SYTL3 WASHC3
Column: media-7.xlsx-Sheet1-Gene_name_2
Caption: and the leukemia cell line K562 (Fig. 3b, Supplementary Fig. S4, Supplementary Tables S5, **S6**)

Genes (13): ATP1B3 CEP85L CUX2 HMGA2 LRIG3 NEDD1 PDGFB PLBD1 ROPN1L RXRG SH3RF2 TPCN2 ZDHHC17
Column: media-13.xlsx-sheet1-Gene_name_1; media-13.xlsx-Sheet2-Unnamed_13
Caption: addition, recurrent FiNCS involving two lncRNAs (LINC02384 and LNCKB.11978) were detected in 259 sarcomas (**Supplementary Table S12**)

Genes (431): AAMP ABCA1 ABCA5 ACTB ACTG1 ACTN1 ADAMTS19 ADAT1 ADCY1 ADGRG1 AFF4 AGFG1 AHCYL1 AHSA1 AK7 ALDOA AMMECR1 AMOTL2 AMPD1 ANKRD34A ANO6 ANP32A ANP32E ANXA2 APPBP2 ARFGEF2 ARHGAP1 ARHGAP10 ARPC4 ARRB1 ASPH ATP1A1 ATP5MC2 ATP9A ATXN3 ATXN7 ATXN7L3 AZIN1 BACH2 BANK1 BCAS1 BCAS3 BCAS4 BEND7 BLVRB BMP7 BRD2 C6orf47 CALM2 CAND2 CANX CAPN1 CASZ1 CCDC117 CCDC32 CDC37 CDC42 CDH4 CDKN1A CERS6 CHD4 CHEK2 CIRBP CITED2 CLTC COQ2 COQ8B COX6C CPNE3 CPSF1 CPT1A CRYL1 CSDE1 CSNK2A1 CTBS CTCF CTNNA1 CTNNBIP1 CTSB CTSD CUL1 CYRIB DAG1 DAPK3 DDHD1 DDX23 DDX42 DDX5 DECR1 DENND2C DEPDC1B DHCR24 DHX30 DMRT2 DNAJB6 DNAJC1 DOCK4 DPP3 DSP EEF1A1 EEF1A2 EEF1D EIF1 EIF2AK1 EIF3B EIF3E EIF3H EIF4G1 ELP2 EMP2 ENO1 ESR1 ESRP1 ESYT2 ETFA EWSR1 FANCI FBRSL1 FCHO2 FIS1 FLNA FNDC3B FNIP1 FOCAD FTH1 G3BP1 G6PD GAPDH GATA3 GATAD2A GATAD2B GBF1 GCN1 GFRA1 GIGYF2 GIPC1 GNAS GOLGA3 GOLT1A GPR107 GREB1 GRHL2 GRN GSE1 GSN H3-3A H3-3B HEATR6 HGSNAT HIPK1 HK1 HMGB1 HMGN2 HNRNPA2B1 HNRNPA3 HNRNPC HNRNPD HNRNPU HNRNPUL1 HOOK3 HSF1 HSP90AB1 HSPA4 HSPA5 HSPA9 HSPB1 HSPD1 IDS IFT52 IP6K1 IQCE IRS1 IST1 ITGB1 ITGB5 ITPR3 ITPRID2 JAK1 JUP KCND3 KCNJ15 KDM5B KIF1B KPNA2 KRT18 KRT19 KRT8 KRT80 KXD1 LARS1 LEMD3 LLGL2 LMAN2 LMBR1 LTAP1 MACROD2 MAN1A2 MAN2B1 MAP3K11 MAP3K12 MAP4 MAPK6 MARK3 MATR3 MAVS MB21D2 MCFD2 MCM4 MECP2 MED12 MED13 MFGE8 MKRN1 MLLT3 MLPH MLXIPL MOB1A MORF4L1 MPND MRPS18B MTAP MTHFD1 MTHFD2 MTHFD2L MTO1 MYH3 MYH9 MYL6 MYO6 MYO9B MYOF NAIP NAV1 NCOA3 NDST1 NELFB NINJ1 NKIRAS1 NMT1 NONO NOP9 NPEPPS NPM1 NRBP1 NRXN3 NSD2 NT5C2 NUCKS1 NUCLEOLIN NUDCD3 NUFIP2 NUMA1 OAZ3 PABPC1 PAPOLA PARD6B PARP10 PAWR PBX3 PCBP2 PDCD11 PDE8A PDLIM1 PFDN5 PHTF1 PIN4 PKM PKP2 PLCG1 PLOD2 PNPLA7 POLR2E POLR2G POP1 PPIA PPM1D PRC1 PRDX1 PRELID1 PREP PREX1 PRPF3 PRR11 PRRC2B PRSS23 PSMD6 PTBP1 PTBP3 PTMA PTPA PTRH2 PXDN QTGAL RAB21 RACK1 RAD51C RAD54B RAP1A RAP1B RBBP4 RBM3 RBM6 RCC2 RDH10 REX1BD RFWD3 RGS3 RIPOR3 RLN1 RLN2 RMND5A RNF130 RPL11 RPL13 RPL13A RPL15 RPL27 RPL32 RPL7L1 RPL8 RPLP1 RPS19 RPS2 RPS3 RPS3A RPS6 RPS6KB1 RRM1 RRM2B RSBN1 RSL1D1 RSRC1 RTF1 S100A14 S100A16 SAE1 SCD SCNN1A SEMA4B SEMA4D SET SEZ6L2 SF3A2 SH3GLB2 SIDT2 SIKE1 SKA2 SKP1 SLC11A1 SLC25A19 SLC25A24 SLC25A3 SLC25A6 SLC38A1 SLC3A2 SLC7A2 SMARCA4 SMARCC1 SMG1 SMIM14 SNRNP200 SNRPA1 SNRPD2 SNX32 SPIN1 SPOP SPTLC1 SRRM2 SRRT STAG2 STAU1 STRN4 SUCO SULF2 SYTL2 TAF4 TANC2 TAOK1 TBL1XR1 TBP TEX14 TKT TLE1 TMBIM6 TMC4 TMED2 TMSB4X TOP1 TOP6BL TPD52L2 TPM3 TPM4 TPT1 TRABD2A TRAPPC4 TRIM37 TRIP12 TSPAN14 TTC3 TTC6 TUBA1B TUBB TXLNG TXNRD1 UBA2 UBE2E2 UBE2V1 UBE3C UGDH UNK USP10 USP31 USP32 UTP23 VAV3 VDAC1 VHL VMP1 VPS35L VPS45 VPS72 WDR59 WDR6 WDR72 XPO1 YBX1 YME1L1 YWHAZ ZC3H11A ZNF217 ZNF664
Column: media-5.xlsx-Sheet1-Gene_name_1
Caption: SFyNCS detected a total of 377 fusions including 262 (69.5%) FiNCS (Fig. 3a and **Supplementary Table S4**)

Genes (311): AARS1 ABCC1 ABRAXAS1 ACTB ACTG1 ACTN4 AK7 AMH AMPD1 ANAPC1 ANP32A APPBP2 ARCN1 ARF3 ARF6 ARL6IP1 ARPC2 ARPP19 ASAP1 ATP5F1A ATP5MC2 ATXN7 ATXN7L3B BAG6 BCAR1 BCAS1 BCAS3 BCAS4 BMP7 BPTF BRD3OS BRIP1 C14orf132 CA4 CALM1 CALM3 CALR CANX CARM1 CBLN4 CBX3 CCDC170 CCDC47 CCT8 CD24 CDH1 CDKN1A CDT1 CENPT CIRBP CLSTN1 CLTC COX6C CPM CREBBP CRLF1 CRYL1 CSDE1 CSE1L CSF2RA CTSD CTTN CYTH2 DCAF7 DDR1 DDX17 DDX5 DENND2C DHX40 DIAPH3 DIP2B DNAJB6 DNM3 DPH7 DSCAM DSP ECE1 EDNRA EEF1A1 EEF2 EFHD1 EID1 EIF3D EIF3E EIF4E2 EIF4G1 EIF4H ELAPOR1 ELOVL7 ELP2 EMCN EMP2 ENO1 ETFA EYA2 FAM171A2 FAM174C FCHO1 FGF12 FOS FTH1 GANAB GAPDH GATA3 GCC1 GDI2 GLDN GNAS GP2 GPM6A GPR37L1 GREB1 GSE1 H3-3B HAPLN3 HMGB1 HMGN1 HNRNPA1 HNRNPA2B1 HNRNPC HNRNPF HNRNPUL2 HSCB HSP90AA1 HSPD1 ICOSLG IFFO1 IFT122 IGF1R IGSF6 ILF3 IQCK IQGAP1 IRAK3 IRF2BPL JUP KISS1 KLHL35 KRT18 KRT8 LAMA5 LDLR LGALS3 LITAF LLGL2 LMAN2 LTB4R LUC7L3 MACROD2 MATN2 MAU2 MET MLEC MLF2 MMP19 MRC2 MSI1 MTO1 MYH14 MYH9 MYL12B MYL6 NAPRT NAV1 NBPF4 NBPF6 NCOA3 NECTIN2 NEFH NHERF1 NIF3L1 NKIRAS1 NME1 NONO NPIPB5 NPR2 NQO1 NUCLEOLIN NUMBL NUP210L OCLN P4HB PABPC1 PAPOLA PCBP2 PDIA6 PEBP1 PFN1 PICALM PKM PLEKHO1 PLPPR5 PPDPF PPM1E PRICKLE2 PRKCSH PRMT1 PRSS23 PSMA4 PSME1 PTMA PTPN22 PTPRG PTRH2 PTTG1IP RACK1 RAD21 RAD51C RBM4 REG4 RFWD3 RGS17 RLN1 RLN2 RPL13 RPL18 RPL28 RPL3 RPL35A RPL37 RPL39 RPL4 RPL6 RPLP0 RPN2 RPRD2 RPS14 RPS18 RPS19 RPS2 RPS21 RPS3 RPS6 RPS6KB1 RUVBL1 RXRA S100A11 SCAMP2 SCART1 SCD SEMA3C SENP6 SET SLC15A2 SLC16A7 SLC1A5 SLC25A39 SLC27A6 SLC35C1 SLC38A1 SLC39A6 SLC7A1 SLC7A5 SLC9A8 SMG1 SMIM14 SMIM22 SNX32 SPINT2 SPTSSB SRP14 SRRM2 STARD10 STAU1 STX16 SULF2 SYAP1 SYTL2 TAF15 TAGLN TBC1D3 TBCK TBX2 TECR TFRC THAP11 TLK2 TMBIM6 TMED2 TMEM59L TMEM64 TMPO TNFRSF1A TOP1 TOR4A TPH2 TPM1 TPM4 TPT1 TRIM25 TRIM28 TRIM37 TSHZ2 TUBA1B TUBA1C UBE3C UBE4B UBR4 UGDH USP32 VCL VHL VMP1 WTIP XBP1 XPOT YIPF2 YWHAZ ZFP64 ZMYND8 ZNFX1
Column: media-5.xlsx-Sheet1-Gene_name_2
Caption: SFyNCS detected a total of 377 fusions including 262 (69.5%) FiNCS (Fig. 3a and **Supplementary Table S4**)

Genes (1247): AAK1 AAMDC AATF ABCC2 ABCC3 ABCC4 ABI1 ABL1 ABTB2 ACACA ACACB ACAD10 ACBD6 ACER3 ACO2 ACOT13 ACOT9 ACP3 ACSL3 ACSL4 ACSS3 ACTN1 ACTN4 ACVR2A ADAM12 ADAM9 ADAMTS17 ADCY9 ADGRF5 ADGRG1 ADGRV1 ADIPOR2 ADK ADNP ADNP2 AFDN AFF1 AFF3 AGAP1 AGAP2 AGAP3 AGBL4 AGO2 AGPAT3 AGPS AHCYL1 AHDC1 AHNAK AIG1 AKAP1 AKAP7 AKAP8L AKAP9 AKR1C3 AKR1E2 AKT3 ALG14 ALG8 ALK AMBRA1 ANK3 ANKFN1 ANKH ANKRD11 ANKRD17 ANKRD30A ANKRD46 ANO1 ANO6 ANXA4 AP1M1 AP2A2 AP2B1 AP3D1 APC APOO APPBP2 ARB2A ARFGEF2 ARHGAP12 ARHGAP26 ARHGAP32 ARHGAP35 ARHGAP39 ARHGEF11 ARHGEF17 ARHGEF2 ARHGEF28 ARHGEF38 ARID1A ARID1B ARID2 ARID5B ARMC1 ARMC7 ARRB1 ARSG ASAP1 ASCC1 ASH1L ASIP ASPH ASTN2 ASXL1 ASXL2 ATAD2 ATF6 ATG13 ATG5 ATG7 ATL2 ATOH8 ATOSA ATP11A ATP11B ATP23 ATP2B4 ATP6V1C1 ATRN ATRX ATXN1 AUTS2 AZU1 B3GNT5 B4GALNT1 B4GALNT2 B4GALT1 B4GALT5 BAALC BAD BAG1 BAG4 BAIAP2L1 BBS9 BCAS3 BCAS4 BCAT1 BCL2L14 BCL6 BCR BEST3 BICD1 BICRAL BLTP1 BLTP3B BMP7 BMPR1B BNC2 BOC BPTF BRAF BRD10 BRD4 BRD9 BRF2 BRIP1 BRMS1L BRWD1 BTBD2 C19orf25 C1S C6orf132 CA10 CABLES1 CACHD1 CACNA1C CACNG4 CADM1 CADM2 CADPS2 CAMKK2 CAMSAP1 CANT1 CAPZA2 CAPZB CARD10 CARMIL1 CASC3 CASP8 CASZ1 CBFB CBX1 CCDC170 CCDC178 CCDC6 CCL26 CCNA2 CCND3 CCNY CCSER1 CCT2 CD276 CD44 CDC42BPB CDC42EP4 CDC42SE2 CDC6 CDH1 CDK12 CDK17 CDK19 CDK6 CDK7 CDKAL1 CDKN2A CELF1 CELSR1 CEP20 CEP70 CERS4 CFD CFH CFHR2 CGGBP1 CHCHD6 CHD1 CHD6 CHD7 CHD9 CHLSN CHST11 CLCN3 CLDN12 CLDN18 CLDN6 CLIC4 CLMN CLNS1A CLOCK CLPB CLPTM1 CLPTM1L CLSTN2 CLSTN3 CLTC CMSS1 CMTM7 CMTM8 CNOT2 CNOT6 COG5 COL18A1 COL3A1 COL6A1 COMMD1 COMMD10 COP1 CPD CPM CPNE4 CPPED1 CPQ CPSF6 CPT1A CRACD CRADD CREBBP CRYBG1 CSDE1 CSF1 CSMD1 CSNK1A1 CSNK1D CSTPP1 CTDSP2 CTIF CTPS2 CTTN CTTNBP2NL CUL1 CWC25 CYB561 CYB5R4 CYP4F2 CYRIB CYSTM1 DAP DAZAP1 DCAF12 DCAF6 DCAF7 DCTD DCTN2 DDX52 DENND1B DENND5A DEPDC1B DEPTOR DERA DIP2B DIP2C DLG1 DLG5 DLGAP1 DNAAF11 DNAAF9 DNAJC1 DNAJC3 DNM1L DNM2 DNM3 DOCK5 DPY19L2 DSCAML1 DTWD2 DTX4 DUSP22 DYM DYRK1A E2F3 E2F7 EEF1D EFNA5 EGFR EGLN3 EHBP1 EHF EHMT1 EIF3H EIF4E3 EIF4EBP1 EIF4G3 EIF5A ELF1 ELK3 ELL ELL2 ELOVL5 ELP2 EMC1 EMC2 EMP2 EMSY ENAH ENO1 EPAS1 EPB41L1 EPB41L2 EPCAM EPS8 EPX EPYC ERBB2 ERBB4 ERBIN ERC1 ERG ERLIN2 ESR1 ESYT2 ETV1 ETV4 ETV6 EXOC4 EXT1 FAF1 FAM114A1 FAM117B FAM135A FAM168A FAM168B FAM222B FARS2 FAT1 FBRSL1 FBXL20 FBXL5 FBXL7 FBXO32 FBXW11 FBXW7 FCHSD2 FDPS FGD4 FGF10 FGFR1 FGFR2 FGFR3 FGGY FHIT FIP1L1 FLNB FLOT2 FMN1 FNDC3B FOLR1 FOXJ3 FOXK2 FOXO3 FOXP1 FRMD4B FRMD6 FRMPD4 FRS2 FRYL FTO FUT8 FXR1 GAB2 GADD45GIP1 GALNT11 GALNT18 GALNT7 GALNT9 GALNTL6 GAS2L3 GAS7 GATA4 GATAD2A GATAD2B GDPD4 GFOD1 GHR GIGYF2 GLG1 GLI1 GLIPR1L2 GMCL1 GMDS GMEB2 GNA13 GNAI3 GNB1 GNPTAB GOLGA7 GOLM2 GOLPH3 GPAT4 GPATCH8 GPBP1L1 GPHN GPM6A GPM6B GPR157 GPR160 GPR176 GPR37L1 GRB2 GRB7 GRHL2 GRIP1 GRK2 GSE1 GSK3B GTF2I GTF2IRD1 GTF2IRD2 GTPBP10 H2AC6 H2BC5 H4C16 HACE1 HEATR6 HECTD2 HECTD4 HGSNAT HIBADH HIVEP2 HIVEP3 HLCS HMGA2 HOOK3 HPCAL1 HS2ST1 HSD17B4 HSH2D HYI ICA1 IGF1R IGF2BP2 IGSF23 IGSF3 IKBKB IKZF2 IKZF3 IL26 IL27RA ILF3 IMMP2L INPP5A INPP5B INSR INTS4 INTS9 IPO7 IQGAP1 IQSEC3 ITCH ITFG1 ITGA6 ITPKB ITPR2 ITSN1 JARID2 JAZF1 JMJD1C JUP KANSL1 KAT6A KAT6B KCNB1 KCNC2 KCNIP4 KCNJ3 KCNMA1 KCNMB4 KCNQ5 KCTD2 KDM2A KDM2B KDM4B KDM4C KDM6A KHDC4 KIAA1217 KICS2 KIF13A KIF13B KIF1B KIF21A KIF3B KIRREL1 KLK12 KLK2 KLK5 KLK6 KMT2A KMT2C KMT2E KPNA6 KRAS KRTCAP3 LANCL2 LAPTM4B LARGE1 LDLRAD3 LDLRAD4 LEMD3 LETM2 LGR5 LHFPL3 LIMCH1 LIMK2 LIMS1 LIN7A LITAF LMBR1 LMNB2 LPCAT1 LPIN2 LPP LRBA LRCH1 LRIG1 LRIG3 LRMDA LRP12 LRP1B LRRC31 LRRC49 LRRC59 LRRC8D LRRK1 LSAMP LSM1 LSR LTA4H LUC7L3 LYPD6 LYPLAL1 LYRM4 LYST LYZ MACROD1 MAGI1 MAGI3 MAML3 MAN1A2 MAP2K2 MAP2K4 MAP2K6 MAP3K20 MAP3K8 MAP4 MAP4K3 MAP4K4 MAP4K5 MAP6 MAP7 MAPKAPK2 MAPKAPK5 MARK3 MAST2 MBOAT1 MBTD1 MCC MCTP2 MCU MDM2 MECOM MED1 MED13 MED13L MED24 MED4 MEF2A METTL25 MGAT4C MICU1 MINPP1 MIPEP MIPOL1 MITF MLLT10 MNAT1 MOK MON1B MPC2 MPDU1 MPO MPP2 MPRIP MPZL1 MRPL21 MRPL48 MRPS23 MRPS35 MRTFA MRTFB MSI2 MSL1 MSLN MSRB3 MTAP MTDH MTF2 MTHFD1L MTMR3 MTMR4 MTREX MTSS1 MTUS1 MYC MYEOV MYF6 MYH10 MYH11 MYH9 MYO10 MYO18A MYO1D MYO6 MYO9A MYOM1 MYRFL NAALADL2 NAB1 NADK NADSYN1 NANOG NANOGP8 NAP1L1 NARS2 NAV3 NBDY NBEA NCAM1 NCK1 NCKAP5 NCOA2 NCOA3 NCOA4 NCOA7 NCOR1 NCOR2 NDRG1 NDUFA12 NDUFAF2 NDUFAF6 NDUFS2 NDUFS4 NECTIN2 NEDD4L NEDD9 NEK7 NEMF NET1 NEU3 NEUROD2 NF1 NFASC NFAT5 NFIA NFIX NFX1 NHSL1 NIPBL NIPSNAP2 NKAIN3 NLK NLRP1 NOC4L NOS1AP NOTCH2 NOVA1 NPAS3 NR2C2 NRF1 NRIP1 NSD1 NSD3 NSMCE2 NSRP1 NTN4 NTNG1 NTRK1 NTRK3 NUDCD1 NUMA1 NUP107 NUP35 NUP98 NXF3 NXN OCIAD2 OLA1 OLFM2 OPHN1 OR7G2 OS9 OSBPL10 OSBPL8 OSBPL9 OSTM1 OXCT1 P4HA2 PACRG PACS1 PACSIN2 PAK1 PAK2 PAK4 PALS1 PAN3 PARD3 PARD6B PARP8 PARVB PATJ PAWR PAX8 PBX1 PC PCBP2 PCDH9 PCGF3 PCID2 PCMTD1 PCTP PDCD10 PDE4D PDHX PDS5A PDS5B PDSS2 PDZRN3 PECAM1 PFKP PGAP3 PHF12 PHF20 PHF21A PHF3 PIGU PIK3CB PIK3R1 PINX1 PIP4K2B PIP4K2C PIP5K1C PIPOX PITPNB PITPNC1 PITPNM2 PITPNM3 PKP4 PLAA PLCG1 PLCH1 PLEC PLEKHA2 PLEKHA5 PLEKHA6 PLEKHF1 PLGRKT PLIN2 PLPP1 PLPP7 PMEPA1 PML PMM2 PMP22 POLB POU2F1 PPARD PPARG PPARGC1B PPFIA1 PPFIA2 PPFIBP1 PPHLN1 PPM1D PPM1E PPP1CB PPP1R12A PPP1R12B PPP1R12C PPP1R13L PPP1R1B PPP1R37 PPP1R9A PPP2R5E PPP3CA PPP6R1 PPP6R3 PRCC PREP PREX1 PRICKLE3 PRIM2 PRKCA PRKCE PRKCZ PRKDC PRLR PRR11 PRR16 PRRC2C PSMD11 PSMD12 PSPC1 PTBP2 PTEN PTK2 PTPN1 PTPN13 PTPN2 PTPRA PTPRF PTPRG PTPRH PTPRK PTPRR PTPRT PTRH2 PTTG1IP PUM1 PUS7 PXDNL PXN PXYLP1 QKI QRSL1 QTGAL R3HDM2 RAB11FIP1 RAB21 RAB22A RAB28 RAB2A RAB3IP RAB6A RAB9A RABEP1 RABGEF1 RAD51B RAD51C RAE1 RAF1 RAI1 RAI14 RALA RALY RALYL RANBP10 RANBP9 RAP1B RARA RASA2 RASSF3 RB1 RBBP4 RBBP8 RBL1 RBM38 RBM47 RBM6 RCAN1 RDH13 REM2 REPS2 RERE RET RETREG1 REV3L RFFL RGMA RHOA RHOD RIC1 RIMS2 RIOK3 RLF RMDN1 RMI2 RNF121 RNF144B RNF152 RNF169 RNF170 RNF185 RNF2 RNF213 RNF217 RNF24 ROCK1 ROCK2 RORA ROS1 RPAIN RPN2 RPS6KB1 RPS6KC1 RPTOR RRBP1 RSBN1L RSF1 RSPO3 RTN4IP1 RTP1 RUNX1 RUNX1T1 RXYLT1 RYBP SACM1L SAMD12 SBF2 SCAF4 SCAI SCFD1 SCFD2 SCMH1 SCO2 SCYL1 SDC2 SDF2 SDHC SEC14L1 SEMA5A SERINC5 SESN3 SESTD1 SETD5 SEZ6 SF1 SFMBT1 SFPQ SGK1 SH3BP5 SH3GL1 SH3PXD2A SHANK2 SHANK3 SHARPIN SHROOM3 SIK2 SIK3 SINHCAF SIPA1L1 SKAP1 SKI SLC12A8 SLC16A7 SLC20A2 SLC22A23 SLC2A13 SLC30A4 SLC34A2 SLC35E3 SLC39A11 SLC39A14 SLC44A2 SLC45A3 SLC4A4 SLC7A1 SLIT3 SMAD3 SMAP1 SMAP2 SMARCA1 SMARCA4 SMARCC1 SMG6 SMIM13 SMIM19 SMOX SMURF1 SMURF2 SMYD3 SNX17 SOCS5 SOCS7 SORL1 SOX5 SP3 SPAG9 SPATA13 SPATS2 SPECC1 SPEN SPIDR SPON1 SPOP SPPL3 SQSTM1 SRD5A1 SRGAP1 SRGAP3 SRPK1 SRPK2 SS18 SSBP2 SSH2 SSR1 SSR2 SSX1 ST14 ST18 ST3GAL1 ST7 STAG1 STARD13 STARD3 STAT3 STAU1 STAU2 STIM1 STK11 STK24 STK3 STK38L STK4 STON2 STS STX5 SUGCT SULF2 SUMF1 SUSD4 SYNRG SYT1 TACC1 TACC2 TACC3 TAF12 TAF3 TAF4 TANC1 TANC2 TAOK1 TARBP1 TASOR2 TBC1D15 TBC1D22A TBC1D30 TBL1XR1 TC2N TCF12 TCF20 TCF7L1 TCF7L2 TEAD1 TECTA TERT TESMIN TET2 TEX2 TFB2M TFDP1 TFDP2 TFE3 TFRC THEM4 THRA THRAP3 THRSP THSD4 TICAM1 TIGAR TLK2 TMCC1 TMEFF2 TMEM117 TMEM120B TMEM123 TMEM135 TMEM170B TMEM254 TMEM67 TMIGD1 TMPRSS2 TMTC2 TMTC3 TNFRSF10A TNFSF10 TNRC18 TNRC6B TNS1 TNS3 TOM1L2 TOP1 TOP6BL TOX2 TP53 TP63 TPCN2 TPD52 TPD52L1 TPRG1 TPX2 TRA2B TRAF3 TRAPPC9 TRERF1 TRHDE TRIM2 TRIM28 TRIM37 TRIM44 TRIO TRIQK TRMT11 TRPC4AP TRPS1 TSC2 TSC22D1 TSEN2 TSFM TSHZ2 TSKU TSPAN13 TSPAN31 TSPAN8 TTC28 TTC39C TTC6 TTYH3 TUBD1 TULP4 TUSC3 TYR TYRP1 UBAP2 UBC UBE2D2 UBE2E1 UBE2G1 UBE2V1 UBE2Z UBL3 UBR5 UBTF UCK2 UCKL1 ULK1 UMAD1 UNC5D UNG UNK UQCC1 URI1 USP15 USP22 USP32 USP34 USP6NL UTRN UVRAG VAMP4 VAPA VAPB VCL VGLL4 VIPR2 VMP1 VPS13B VPS13C VPS26C VPS37C VTCN1 WAC WARS2 WASF2 WDR17 WDR45B WDR53 WDR70 WIF1 WIPF2 WNK1 WNT5B WWOX WWP1 XPR1 XRRA1 YAF2 YEATS2 YEATS4 YES1 YPEL2 YTHDF2 YWHAE YWHAQ ZBTB20 ZC3H3 ZC3H7A ZCCHC7 ZDHHC14 ZDHHC17 ZFAND3 ZFHX3 ZFP64 ZHX2 ZMIZ1 ZMYND8 ZNF251 ZNF257 ZNF292 ZNF507 ZNF652 ZNF654 ZNF704 ZNF75D ZNF83 ZNRF3 ZPLD1 ZSCAN4
Column: media-11.xlsx-Sheet1-Gene_name
Caption: 3 samples within the corresponding tumor type fusion breakpoints involving non-coding sequences (Fig. 4b, **Supplementary Table S10**)

Genes (482): AAGAB AATF ABCC10 ABCC4 ACOT7 ACOX1 ADAR AEN AFMID AGAP1 AGPS AHCTF1 AHNAK ALDH1A2 ALDOC ANAPC2 ANKMY2 ANKRD17 ANKRD36 ANXA1 AP2B1 AP4E1 APPBP2 ARB2A ARF1 ARFRP1 ARHGDIB ARID2 ARL15 ARL8B ASAH1 ATP11A ATP6V1A ATPSCKMT ATXN1 BAG6 BAZ1B BCAT1 BCR BRD8 BRI3BP BTBD10 BTF3L4 BUB3 C1GALT1 C2orf92 C6orf62 CALCOCO1 CBL CBLB CCAR1 CCDC47 CCHCR1 CCNA2 CCNB1 CCNH CCNT1 CCNT2 CD2AP CDC37 CDC42SE1 CDC6 CDK6 CDKAL1 CEP192 CEP44 CEP70 CEP89 CFAP161 CHCHD3 CHD9 CKAP5 CLASP1 CLASP2 CLSPN CLTC CMC2 CNBP CNIH4 CNN2 CNOT1 COG4 COMMD10 COPS7B COX19 CPED1 CPQ CR1L CRADD CREG1 CRKL CRTAP CSE1L CSTF2 CSTF2T CTH CTNNA1 CTNNB1 CTNND1 CUL2 CUL4A CUTC DARS2 DCAF1 DDB1 DDI2 DDTL DDX1 DDX17 DDX21 DDX27 DDX46 DEPDC1B DHODH DHX30 DHX35 DNAAF10 DNAJA3 DNAJC16 DNAJC9 DNMT3B DOCK2 DONSON DROSHA DST DYNLT1 DYRK1A ECI2 EEA1 EIF2B3 EIF3A EIF3B EIF4G1 EIF4G3 EIPR1 EMC3 EMG1 EPB41 EPC2 EPHX2 EPM2AIP1 EPRS1 EPS15 ERCC6L2 ERCC8 ERGIC2 EXOC4 EXOSC9 EXPH5 FAF1 FAHD1 FAM13B FAM20B FANCL FARSB FAT1 FBXO11 FBXW2 FDPS FHIT FKBP3 FNDC3B FOXP1 FOXRED1 FUBP1 FYCO1 FYN GAB3 GABRE GAK GALK2 GCC1 GDPD1 GEMIN5 GLOD4 GNAI3 GNB1 GNE GOLGA4 GPATCH4 GPBP1L1 GPR107 GPR137 GRAP2 GRPEL1 GSE1 GSR GSTCD H2AZ2 HADHB HDAC1 HDIP1 HELZ HIBCH HIPK1 HIPK2 HM13 HNRNPA2B1 HNRNPF HNRNPH3 HNRNPL HNRNPUL2 HS2ST1 HUWE1 IARS1 IDH1 IFNAR1 IGF2BP1 IKBKB IMMP2L INTS4 INTS9 IPMK IPO5 ITFG1 ITPR1 ITPRID2 IWS1 JAK1 JMJD1C KARS1 KCNAB2 KDM3A KDM4A KDM5B KDM7A KDM8 KIDINS220 KIFC3 KLHL21 KNOP1 KNTC1 KRAS LAMTOR3 LARP4B LPIN1 LPIN2 LRRK2 LTN1 LYRM4 MACF1 MAD1L1 MAGOH MAP1B MAPDA MAPK1IP1L MARK3 MAST2 MBLAC2 MBNL1 MBOAT7 MCM10 MCRS1 MDC1 MDH1 MED15 MED28 MEGF9 MFN2 MIER3 MINDY3 MIS12 MOB1B MPV17 MRPL14 MRPL18 MRPL47 MSL2 MTHFD1 MTHFD2 MTIF2 MTMR10 MTMR3 MYL4 MYO19 NABP1 NALF1 NANS NBAS NCAM2 NCAPD2 NDUFS1 NDUFV3 NFE2 NFX1 NIPSNAP3A NOCT NOP58 NRAS NUCKS1 NUP160 NUP214 NUP42 NUP43 OGT P4HA1 PABPC4 PAGE1 PCDH9 PCID2 PDHX PDZD8 PFDN5 PGBD2 PHF19 PHPT1 PHYKPL PIK3R1 PISD PLCL1 PLRG1 PNPT1 POLD2 POLDIP3 POLR1C POLR3A POLR3F PPIE PPIL3 PPP4R1 PPWD1 PRCP PRKAA1 PRPF19 PRRC2C PSMA3 PSMC3IP PSME2 PTBP3 PTP4A2 PTPN12 PTPN6 PTRH2 QKI QSER1 RAB27A RABEPK RAD52 RALGAPB RASA1 RB1 RB1CC1 RBBP8 RBFOX2 RBM14-RBM4 RBM19 RC3H2 RFWD3 RFX5 RHAG RHEB RLF RNF4 RPL8 RPRD1A RPS6KA5 RSL1D1 RTCB RUNX1 RUVBL1 RYK SAE1 SAFB SCAF4 SCAND3 SCO2 SDR39U1 SEC63 SERF2 SFI1 SGMS1 SH3BP5L SHC4 SIRAL2 SKA2 SKA3 SLC11A2 SLC25A16 SLC25A19 SLC27A4 SLC30A7 SLC31A2 SLC3A2 SLC71A2 SLF1 SMARCD3 SMC1A SNRNP200 SNX2 SNX6 SOCS4 SON SPAG9 SPIDR SPTA1 SRI SRPK1 SRPK2 SRRM1 SRSF3 STIL STMN3 STXBP5 TANGO6 TAOK3 TASOR TCF4 TET1 TFB1M TFR2 TFRC TGS1 THADA THRAP3 TMBIM6 TMEM181 TMEM39A TNPO1 TNPO2 TNPO3 TPR TRAPPC11 TRIM66 TRIP12 TRIP4 TRMT10A TSEN34 TSLIG3A TSNAX TSPAN13 TSTD3P TTC14 TTLL3 TUBGCP3 TUSC3 TUT4 TXNIP UBA2 UBAC2 UBAP2 UBAP2L UBE2G1 UBE3C UBLCP1 UBR3 UCK1 UGP2 UIMC1 UMPS UPF3A URB1 USP20 USP25 VANGL1 WARS1 WDFY3 WDR3 WDR5B WDR76 WDR82 YIF1B ZBTB33 ZDHHC5 ZEB2 ZFAND3 ZFC3H1 ZKSCAN1 ZMYM2 ZMYM5 ZMYND8 ZNF239 ZNF257 ZNF277 ZNF280B ZNF317 ZNF367 ZNF394 ZNF431 ZNF57 ZNF813 ZRANB3 ZSCAN9
Column: media-8.xlsx-Sheet1-Gene_name_1
Caption: leukemia cell line K562 (Fig. 3b, Supplementary Fig. S4, Supplementary Tables S5, S6 and **S7**)

Genes (546): ABCF2 ABHD18 ABL1 ACAD8 ADAMTS3 ADAMTS4 ADK ADNP2 ADSS2 AGO1 AIFM1 AK2 AKT2 ALDH18A1 ALDH1A2 ALG8 ALS2 ANAPC1 ANAPC16 ANK1 ANKRD40 AP3S1 ARFGAP3 ARHGEF12 ARL10 ASH1L ASRGL1 ATF1 ATG16L1 ATG4B ATG7 ATP1A1 ATP2B1 ATP5MC2 ATP5PD ATP6V1C1 ATXN2 AZIN1 B3GALT9 BAZ1B BBS4 BCAT1 BCL2L11 BOLA3 BRD8 BRI3 BZW1 C1orf216 C2orf42 C5orf34 CALB1 CALM3 CAPZA1 CAT CBR4 CCAR1 CCDC91 CD63 CDC16 CDC25C CDC26 CDK12 CDK13 CEBPZ CELF1 CEP290 CEP44 CEP83 CFDP1 CFLAR CHD3 CHM CHTF18 CKAP5 CLASP2 CLCN3 CLINT1 CMC1 CMPK2 CNNM3 COG3 COPB2 COPS2 CORO2A COX6B1 COX7A2L CPED1 CRADD CSDE1 CSPP1 CSTF2T CTSL CUL5 CWF19L2 CYB5R1 CYRIA CYSTM1 CZIB DBI DCAF12 DCAF16 DCAF4 DDX1 DDX21 DDX27 DDX50 DECR1 DEDD DEF8 DEGS1 DEK DFFA DHX15 DHX40 DIAPH3 DIDO1 DIPK1A DLAT DMTF1 DNAAF9 DNAJC9 DOCK4 DPP8 DYNLT1 EAF1 EBNA1BP2 EDEM2 EFCAB14 EIF2B3 EIF2D EIF3D EIF4A2 ELF1 EMC8 ENKD1 EPB41 EPB41L4A EPRS1 ESF1 ESYT1 ETFA ETHE1 EXOC2 EYA3 FAF1 FAIM FAM13A FAM174A FAM89A FANCL FARS2 FBH1 FBXO28 FBXO8 FDFT1 FDPS FERMT3 FGFR1OP2 FIS1 FOXJ3 FOXRED1 FUCA1 G3BP1 GALNT5 GAN GBA2 GDI2 GET1 GGA2 GGNBP2 GINS3 GLRX5 GMPR GOT2 GPAM GPBP1 GPN1 GRB10 GSE1 GTF2A2 GTF2F2 GTF3C3 GTPBP10 GTSF1 HAUS1 HEMGN HERC2 HEXB HIKESHI HK1 HNF4A HSPA4L HSPD1 HSPH1 HYOU1 IDH3B IFT25 IFT52 IL23R IMMP2L IMPDH2 INO80C INTS4 INTS8 INTU IPO11 IPO5 IQGAP2 IQGAP3 IREB2 ISY1 ITGB1BP1 IWS1 KANSL2 KDM2B KHDRBS1 KIAA0825 KLHL5 KMT2C KMT2E KRT8 LAPTM4A LAPTM4B LCORL LCP1 LDLRAD3 LEPR LETMD1 LIN54 LMAN1 LNPEP LNX1 LRCH2 LRIF1 LSM8 LUZP1 LYRM4 MACROH2A1 MAP3K5 MAPK9 MBD4 MCAT MDH1 MED24 MEF2A METTL16 METTL5 MICALL1 MKI67 MKLN1 MPC1 MPHOSPH6 MPP1 MPV17 MRAP MRI1 MROH1 MRPL21 MRPL33 MRPL45 MSH2 MSL1 MTDH MTFR1L MTHFD2L MTRES1 MYC MYDGF MYL4 NAA11 NANS NAP1L1 NASP NCOA4 NDC1 NDC80 NDUFA3 NDUFA8 NDUFAB1 NEMP1 NME7 NOC3L NOL9 NQO1 NQO2 NR2F2 NRDC NRF1 NSD2 NUBP1 NUDT12 NUDT5 NUP107 NUP153 NUP42 NUP88 OBI1 OMG ORAI1 ORC6 PAIP2 PALS1 PANK3 PANK4 PAPSS1 PAQR7 PARD3 PASK PATL2 PDCD4 PDCL PDIA3 PDS5A PEX3 PGK1 PGM3 PHF12 PHF14 PHPT1 PHYKPL PKP4 PLEKHM2 PLS1 PMPCB PMS1 PNN POLD3 POLR3C POMP POR PPA2 PPIL1 PPP2CA PPRC1 PRDX2 PRKAB2 PRKAR2A PRKAR2B PRKCB PRKCQ PRKRIP1 PRKX PRMT5 PRMT6 PRP4K PRPF38A PRPF40A PRPF8 PRPSAP2 PSMB5 PSMD12 PSMD7 PSME1 PURB PUS7 QNG1 QTRT2 R3HCC1L RAB27A RAB3GAP1 RAB4A RAB6A RABEP1 RAMAC RARS1 RBBP5 RBBP8 RBM14-RBM4 RBM26 RBM7 REV1 RFX7 RFXANK RHOT1 RIOK1 RNASEH2C RO60 ROCK2 RPS6KA3 RPTOR RRN3 RRP12 RRP36 RSF1 RSRC1 RTCB SACK1D SAMSN1 SART3 SBNO1 SCLT1 SDCCAG8 SDF2 SDHC SEC11A SEC24C SELENON SEPHS2 SERPINB6 SETD2 SFMBT2 SHQ1 SIN3A SIRAL2 SKA1 SLBP SLC1A4 SLC25A1 SLC25A42 SLC26A5 SLC30A8 SLC35A4 SLC35F5 SLC38A1 SLC38A6 SLC44A4 SMARCC1 SMC6 SMYD3 SNTB1 SNTB2 SNX8 SNX9 SON SPDL1 SPOP SRFBP1 SRP19 SRPK2 SRSF10 SRSF7 SSBP1 SSR1 SSRP1 SSX2IP STAT3 STEAP1B STOX1 STT3A STX3 STXBP5 SUB1 TACC1 TAF1D TAF4B TAMM41 TANK TASOR TBCK TCF12 TCTN3 TERF2IP TFPI TGFB1 TIMM17A TIMM50 TIMM9 TIPRL TMBIM6 TMCO6 TMEM123 TMEM165 TMEM222 TMEM245 TMEM258 TMEM39A TMEM87A TMEM9 TMSB10 TOMM70 TRAK1 TRAPPC3 TRIM59 TRIP6 TRNAU1AP TRPA1 TTC17 TTK TTLL5 TYMS UBA1 UBA3 UBA5 UBE2A UBE2D1 UBE2K UBE2L3 UBE4A UIMC1 UMPS UQCC5 UQCRC2 USP15 USP37 USP48 UTP15 UTP4 VDAC2 VEZT VHL VIRMA VPS29 VPS45 VPS53 VRK1 VTI1B WARS1 WASHC4 WDPCP WDR26 WDR53 WDR75 WEE1 WHR1 WNK1 XKR3 XPC XPO1 XRCC4 YKT6 YWHAG YWHAH ZBTB1 ZC3H15 ZC3HAV1 ZC3HC1 ZFP92 ZFYVE26 ZMAT2 ZMYM4 ZNF197 ZNF207 ZNF239 ZNF248 ZNF260 ZNF274 ZNF281 ZNF318 ZNF384 ZNF398 ZNF430 ZNF761 ZNF81 ZRANB2 ZRSR2 ZSWIM7
Column: media-8.xlsx-Sheet1-Gene_name_2
Caption: leukemia cell line K562 (Fig. 3b, Supplementary Fig. S4, Supplementary Tables S5, S6 and **S7**)

Genes (7): BRAF ERG ETV1 ETV4 HECTD4 MYC YTHDF2
Column: media-12.xlsx-Sheet1-Gene_name_2
Caption: RNA (lncRNA) on chromosome 17 NONHSAG108579.1. This lncRNA acted as the 5’ fusion partner (**Supplementary Table S11**)

Paper: PMC10104044
